Paper: PMC4930745
Source: Rummagene, which extracts columns of genes from supplementary tables. Genes are given as human symbols even where the study used another organism, and not in the table's order.

Column: v1.xml-Table_1-Target
Genes (9): CD200R1, IDO1, TNFRSF4, ICOS, CD276, VTCN1, TNFRSF18, TIGIT, VSIR
